Gene lists read by software from the paper's tables and supplementary files (Rummagene). Names were converted to human gene symbols, whatever the organism studied; row order is not kept.

Genes (2283): AAGAB, AAMDC, AAMP, AARSD1, AATF, ABCA7, ABCB9, ABHD11, ABHD12, ABHD14B, ABHD16B, ABHD17A, ABHD17C, ABRACL, ABT1, ACAA1, ACAD9, ACBD6, ACD, ACOT4, ACOT8, ACOX3, ACP1, ACP6, ACSF3, ACSS2, ACTL10, ACTR5, ACY1, ADAM15, ADAMTSL5, ADAP1, ADAT3, ADCK1, ADCK5, ADGRE5, ADI1, ADPRS, ADRM1, AFMID, AGMAT, AGPAT2, AGR2, AGTRAP, AGXT, AHCY, AHSA1, AIMP1, AIMP2, AIP, AK2, AKAP8L, AKR1A1, AKR7A2, AKT1S1, ALDH16A1, ALDOA, ALG3, ALG5, ALKBH2, ALKBH4, ALKBH6, ALKBH7, ALYREF, AMN, ANAPC11, ANAPC13, ANAPC15, ANKRD39, ANKRD9, ANO9, ANP32B, ANTKMT, ANXA11, ANXA2, AP1M2, AP1S1, AP2S1, AP4M1, AP5Z1, APBA3, APEH, APH1A, APOBEC3B, APOM, APOO, APRT, ARF1, ARF5, ARFGAP1, ARFGAP2, ARFIP2, ARFRP1, ARHGAP27, ARHGAP8, ARHGDIA, ARHGEF1, ARHGEF16, ARHGEF5, ARL2, ARL6IP4, ARMC10, ARMC6, ARPC1A, ARPC1B, ARPC3, ARPC4, ARPC5L, ARRDC1, ASB6, ASCC2, ASF1B, ASL, ASPHD1, ASPHD2, ASPSCR1, ATAD3A, ATAD3B, ATF4, ATF5, ATG101, ATG3, ATG4B, ATG4D, ATIC, ATOX1, ATP13A1, ATP5F1B, ATP5F1C, ATP5F1D, ATP5F1E, ATP5IF1, ATP5MC1, ATP5MC2, ATP5MC3, ATP5ME, ATP5MF, ATP5MG, ATP5MJ, ATP5MK, ATP5PD, ATP5PF, ATP5PO, ATP6V0B, ATP6V0C, ATP6V1E1, ATP6V1F, ATRAID, AUP1, AURKAIP1, AURKB, AVPI1, AXIN1, B3GALT4, B3GALT6, B3GNT3, B3GNT8, B4GALT2, B4GALT7, B9D2, BABAM1, BACE2, BAD, BAG1, BAIAP2, BAIAP2L1, BANF1, BARX2, BAX, BBC3, BBLN, BCAN, BCAP31, BCAS4, BCAT2, BCCIP, BCKDHA, BCKDK, BCL2L1, BCL2L12, BCL2L14, BCL3, BCL7B, BCL7C, BCS1L, BDH1, BGLAP, BICDL2, BID, BIK, BIN3, BIRC5, BLCAP, BLOC1S1, BLOC1S4, BLVRB, BOLA2, BOLA3, BORCS5, BORCS6, BORCS8, BPHL, BRAT1, BRF2, BRI3, BRIX1, BRK1, BRMS1, BSG, BTBD2, BTF3, BUD23, BUD31, BYSL, BZW2, C1QBP, C1QTNF12, C2CD4D, C8G, CA14, CACFD1, CACTIN, CACYBP, CALM2, CALM3, CALR, CAMKMT, CAMSAP3, CAMTA1, CAPG, CAPNS1, CAPS, CARD10, CARD19, CARS1, CARS2, CBLC, CBR1, CBR3, CBX3, CCDC107, CCDC12, CCDC124, CCDC159, CCDC167, CCDC22, CCDC24, CCDC28B, CCDC51, CCDC59, CCDC61, CCDC85B, CCDC86, CCDC9, CCHCR1, CCNB1IP1, CCNB2, CCNQ, CCRL2, CCS, CCT3, CCT4, CCT7, CCZ1, CD151, CD2BP2, CD63, CDC123, CDC20, CDC25C, CDC34, CDC37, CDC42EP1, CDC42EP2, CDC42EP5, CDC45, CDC6, CDCA3, CDCA5, CDCA7L, CDIPT, CDK10, CDK18, CDK2AP2, CDK4, CDK5RAP1, CDKN1A, CDKN2D, CDT1, CEACAM1, CEBPB, CENPA, CENPM, CENPV, CENPW, CENPX, CETN2, CFAP298, CFAP410, CFAP73, CFDP1, CFL1, CHAC1, CHAF1A, CHCHD1, CHCHD10, CHCHD2, CHCHD4, CHCHD5, CHCHD6, CHEK2, CHID1, CHMP1A, CHMP2A, CHMP4A, CHMP4B, CHMP4C, CHTF18, CHTOP, CIAO2B, CIAO3, CIB1, CIMAP1B, CIMIP2C, CINP, CISD1, CISD3, CITED4, CKLF, CKS1B, CKS2, CLDN18, CLDN4, CLDN7, CLIC1, CLN3, CLN6, CLNS1A, CLPP, CLTA, CLTB, CLVS1, CMC1, CMC2, CMSS1, CMTM7, CNFN, CNIH4, CNKSR1, CNN2, CNOT11, CNOT3, CNPPD1, CNPY2, COA3, COA4, COA6, COA8, COASY, COL9A2, COMMD1, COMMD3, COMMD4, COMMD5, COMMD6, COMMD7, COMT, COMTD1, COP1, COPE, COPRS, COPS6, COPS7B, COPS9, COPZ1, COQ3, COQ4, COQ9, CORO1B, COX14, COX16, COX17, COX19, COX4I1, COX5A, COX5B, COX6A1, COX6B1, COX6C, COX7A2, COX7A2L, COX7B, COX7C, COX8A, COXFA4, CPNE1, CPSF3, CPSF4, CPTP, CRACR2B, CRB3, CREB3L1, CREB3L4, CRIP1, CSNK2B, CST3, CSTB, CTAGE4, CTDNEP1, CTDSP1, CTNNBIP1, CTNNBL1, CTU1, CTU2, CTXN1, CUTA, CXCL17, CYB561D2, CYB5B, CYB5R2, CYC1, CYP27B1, CYP2W1, CYSRT1, CYTH2, DAD1, DALRD3, DAP3, DAPK3, DAXX, DAZAP1, DBI, DBNDD2, DBNL, DBP, DCAF15, DCTN5, DCTPP1, DCXR, DDA1, DDIT3, DDRGK1, DDT, DDTL, DDX27, DDX39A, DDX49, DDX54, DDX56, DECR2, DEDD2, DEF6, DESI1, DEXI, DGAT1, DGCR6, DGCR6L, DGKZ, DGUOK, DHCR7, DHDH, DHODH, DHPS, DHRS11, DHRS13, DHRS3, DHRS4L2, DHX34, DIABLO, DIS3L2, DKK4, DMAC1, DMAC2, DNAAF3, DNAJB1, DNAJB11, DNAJB2, DNAJC1, DNAJC17, DNAJC19, DNAJC2, DNAJC30, DNAJC4, DNAL4, DNLZ, DNPEP, DNPH1, DNTTIP1, DOHH, DOK7, DPH7, DPM2, DPM3, DPY30, DQX1, DRAP1, DRD4, DRG1, DTD1, DTNBP1, DTX2, DTYMK, DUS1L, DUS2, DUS3L, DUSP12, DUSP15, DUSP23, DVL1, DYNC2I2, DYNLL1, DYNLRB1, DYNLT1, DYNLT2B, E2F1, E2F4, E4F1, EBNA1BP2, EBP, EBPL, ECE2, ECH1, ECHS1, ECI1, ECSIT, EDEM2, EDF1, EEF1AKMT1, EEF1B2, EEF1D, EEF1E1, EEF1G, EEF2KMT, EEFSEC, EFHD2, EFNA1, EFNA3, EFNA4, EFNB1, EFTUD2, EGLN2, EIF1, EIF2AK1, EIF2B3, EIF2B5, EIF2S2, EIF3B, EIF3CL, EIF3D, EIF3F, EIF3G, EIF3H, EIF3I, EIF3K, EIF3M, EIF4A1, EIF4E2, EIF4EBP1, EIF5A, EIF5AL1, EIF6, EIPR1, ELF3, ELMO3, ELOB, ELOC, ELOF1, ELOVL1, EMC3, EMC4, EMC6, EMC8, EMC9, EMD, EME1, EMG1, EML2, ENDOG, ENKD1, ENSA, ENTPD6, ENTR1, ENTREP3, EOLA1, EPCAM, EPHB4, EPN1, EPN3, EPS8L1, EPS8L2, ERAL1, ERBB2, ERCC1, ERCC2, ERG28, ERGIC3, ERI3, ERP29, ESPN, ESRP2, ESRRA, ETFB, ETHE1, ETV2, ETV4, ETV7, EVA1B, EXD3, EXOSC1, EXOSC3, EXOSC4, EXOSC5, EXOSC6, EXOSC7, EXOSC8, EZR, F11R, FAAP20, FADD, FAF1, FAHD2A, FAM110A, FAM162A, FAM174C, FAM209B, FAM24B, FAM32A, FAM3A, FAM50A, FARS2, FARSA, FARSB, FASTK, FASTKD4, FAU, FBL, FBXL15, FBXL6, FBXL8, FBXO46, FBXW5, FBXW9, FDFT1, FDPS, FDX2, FERMT1, FGF8, FGFRL1, FH, FIBP, FIS1, FIZ1, FKBP2, FKBP8, FLAD1, FLOT1, FLYWCH2, FMC1, FN3KRP, FOXA3, FOXL1, FOXQ1, FPGS, FRG1, FTH1, FTL, FUCA2, FUT3, FUT6, FXYD3, FZR1, G6PC3, GADD45GIP1, GALE, GALK1, GALM, GAPDH, GAR1, GARIN5A, GATD3, GCAT, GCDH, GCHFR, GDF15, GEMIN6, GEMIN7, GET3, GET4, GFER, GFUS, GGA1, GGACT, GGCT, GHDC, GID8, GINS2, GIPC1, GJB3, GLI4, GLMP, GLRX2, GLRX3, GLRX5, GMDS, GMEB2, GMPPA, GNB1L, GNB2, GNG5, GNPTG, GOLT1A, GPAA1, GPATCH3, GPATCH4, GPHRA, GPN2, GPR108, GPR137, GPR35, GPRC5A, GPRC5C, GPS1, GPS2, GPX1, GPX4, GRB7, GRHPR, GRN, GRPEL1, GRTP1, GRWD1, GSDMD, GSK3A, GSS, GSTK1, GSTO1, GSTO2, GSTP1, GSTZ1, GTF2E2, GTF2F1, GTF2F2, GTF2H5, GTF3A, GTF3C5, GTF3C6, GTPBP3, GTPBP4, GTPBP6, GUK1, GUSB, H1-0, H1-10, H1-2, H2AC18, H2AC20, H2AC25, H2AX, H2AZ1, H2BC12, H3-3A, H4C11, HACL2, HAGH, HAGHL, HAUS7, HAX1, HDAC11, HDDC2, HDDC3, HDGF, HDGFL2, HDHD3, HEBP2, HES1, HES4, HES6, HEXIM2, HFE, HGH1, HGS, HIGD2A, HIKESHI, HINT1, HINT2, HJURP, HLA-A, HM13, HMBS, HMG20B, HMGA1, HMGCL, HMGN1, HNRNPA1, HNRNPC, HNRNPD, HNRNPL, HOXC9, HPCAL1, HPDL, HPRT1, HR, HRAS, HRCT1, HROB, HS1BP3, HSBP1, HSBP1L1, HSD11B1L, HSD17B10, HSD17B7, HSD17B8, HSD3B7, HSF1, HSH2D, HSPB1, HSPBP1, HSPD1, HSPE1, HUS1B, HYI, HYKK, HYPK, ICA1, ID1, IDH3G, IDI1, IDI2, IDUA, IER2, IER3, IER5L, IFI27L1, IFI27L2, IFI35, IFI6, IFITM3, IFRD2, IFT20, IFT27, IFT43, IGF2BP2, IGSF8, IL17RC, IL17RE, IL23A, IL2RG, IL32, ILF2, ILKAP, IMP3, IMP4, IMPDH2, INAFM1, INAVA, INF2, INO80B, INO80C, INO80E, INPP1, INTS11, IRF2BP1, IRF3, ISCA2, ISG20, ISOC2, ISY1, ITGB4, ITPA, ITPKA, ITPKC, JAGN1, JMJD4, JMJD8, JOSD2, JPT1, JTB, JUND, JUP, KARS1, KCMF1, KCNK1, KCNK6, KCNN4, KCTD14, KDELR1, KDF1, KEAP1, KIF18B, KIF22, KIF9, KIFC1, KISS1, KLF16, KLF5, KLHDC4, KLHL35, KLK10, KLK11, KMT5C, KPTN, KREMEN2, KRT10, KRT15, KRT18, KRT19, KRT7, KRT8, KRTCAP2, KXD1, LAD1, LAGE3, LAMB3, LAMTOR1, LAMTOR2, LAMTOR4, LAMTOR5, LAS1L, LBHD1, LBX2, LCMT1, LCN2, LEMD1, LENG1, LENG9, LFNG, LGALS3, LGALS9, LGALS9C, LHB, LHPP, LIME1, LIN7B, LLPH, LMAN2, LMNA, LMNTD2, LONP1, LPAR2, LRFN4, LRG1, LRR1, LRRC45, LRRC47, LRRC56, LRRC8E, LRWD1, LSM1, LSM12, LSM2, LSM3, LSM4, LSM5, LSM7, LSM8, LSR, LY6E, LY6G6C, LYPLA2, LYRM4, LYSMD4, MACROD1, MAD1L1, MAD2L1BP, MAD2L2, MAF1, MAFF, MAGIX, MAGOH, MAGOHB, MAIP1, MAL2, MALL, MALSU1, MANBAL, MAP1LC3A, MAP1S, MAP2K2, MAP2K3, MAP3K11, MAPK13, MARCKSL1, MAZ, MBD3, MBLAC1, MBOAT1, MBOAT7, MCAT, MCM7, MCRIP1, MCRIP2, MCRS1, MCTS1, MCUR1, MDFI, MDH2, MDK, MDP1, MEA1, MECR, MED16, MED19, MED25, MED27, MED30, MEF2B, MEPCE, METRN, METRNL, METTL1, METTL23, METTL25B, METTL26, METTL27, METTL5, MFF, MFSD12, MFSD2B, MGST1, MGST2, MGST3, MIB2, MICA, MICALL2, MICOS10, MICOS13, MIDN, MIEN1, MIF, MIIP, MISP, MISP3, MIX23, MLF2, MLPH, MLST8, MLX, MMAB, MMP23B, MOB2, MOCOS, MOK, MON1A, MORN2, MORN3, MOSPD3, MPC2, MPDU1, MPG, MPLKIP, MPND, MPST, MPV17L2, MRGBP, MROH6, MRPL1, MRPL10, MRPL11, MRPL12, MRPL13, MRPL14, MRPL16, MRPL17, MRPL18, MRPL2, MRPL20, MRPL21, MRPL23, MRPL24, MRPL27, MRPL28, MRPL33, MRPL34, MRPL36, MRPL37, MRPL38, MRPL4, MRPL40, MRPL41, MRPL43, MRPL44, MRPL46, MRPL47, MRPL48, MRPL51, MRPL52, MRPL53, MRPL54, MRPL55, MRPL57, MRPL58, MRPL9, MRPS11, MRPS12, MRPS14, MRPS15, MRPS16, MRPS17, MRPS18A, MRPS18B, MRPS18C, MRPS2, MRPS22, MRPS23, MRPS24, MRPS26, MRPS28, MRPS30, MRPS34, MRPS35, MRPS5, MRPS6, MRPS7, MRPS9, MRRF, MRTO4, MSRA, MSRB2, MST1R, MTARC1, MTCH2, MTFP1, MTG1, MTG2, MTIF3, MTLN, MTMR14, MTX1, MTX2, MUC1, MUC20, MUC5B, MUTYH, MVB12A, MVD, MVK, MVP, MXD3, MYBL2, MYDGF, MYG1, MYH14, MYL6, MYL6B, MYO18A, MYPOP, MZT2A, MZT2B, NAA10, NAA38, NAA80, NABP2, NACA, NACA2, NAGLU, NAGPA, NANS, NAPA, NAPRT, NAT9, NAXE, NBDY, NCAPH2, NCBP2AS2, NCLN, NDOR1, NDUFA1, NDUFA10, NDUFA11, NDUFA12, NDUFA13, NDUFA2, NDUFA3, NDUFA6, NDUFA7, NDUFA9, NDUFAB1, NDUFAF2, NDUFAF3, NDUFAF4, NDUFAF6, NDUFAF8, NDUFB1, NDUFB10, NDUFB11, NDUFB2, NDUFB3, NDUFB4, NDUFB5, NDUFB6, NDUFB7, NDUFB9, NDUFC1, NDUFC2, NDUFS2, NDUFS3, NDUFS4, NDUFS5, NDUFS6, NDUFS7, NDUFS8, NDUFV1, NDUFV3, NECAB3, NECTIN2, NECTIN4, NEDD8, NEK2, NEK3, NELFB, NELFCD, NELFE, NENF, NET1, NFKB2, NFKBIB, NFKBIE, NFKBIL1, NGDN, NHERF2, NHLRC1, NHP2, NIFK, NIPSNAP1, NIT2, NKAP, NLE1, NMB, NME1, NME1-NME2, NME2, NME3, NMRAL1, NMRK1, NOB1, NOC2L, NOC4L, NOL10, NOL12, NOL7, NOP10, NOP16, NOP53, NOP58, NOPCHAP1, NOSIP, NOTCH2NLA, NOXA1, NPAS1, NPB, NPM3, NPRL2, NPRL3, NPW, NQO1, NQO2, NR1D1, NR1H2, NR2C2AP, NR2F6, NRM, NSDHL, NSFL1C, NSMCE1, NSMCE2, NSUN5, NT5C, NTAQ1, NTHL1, NTMT1, NTPCR, NUBP2, NUCB1, NUDC, NUDT1, NUDT14, NUDT16L1, NUDT2, NUDT22, NUDT5, NUDT8, NUF2, NUTF2, NVL, NXT1, OASL, OAZ1, OAZ3, OCEL1, OCIAD2, OGFR, OIP5, OLA1, OPLAH, OPTN, ORAI1, ORMDL2, OSBPL2, OSER1, OSGIN1, OST4, OTUB1, OVCA2, OVOL1, OVOL2, OXA1L, OXLD1, P2RY11, PA2G4, PACSIN3, PAFAH1B3, PAM16, PAQR4, PAQR6, PARK7, PARL, PAXX, PBDC1, PCBD1, PCCB, PCGF1, PCSK4, PCYT2, PDAP1, PDCD2, PDCD2L, PDCD5, PDCL3, PDF, PDRG1, PDSS1, PDZD11, PDZK1IP1, PEDS1, PEMT, PERM1, PERP, PES1, PEX11G, PEX14, PEX16, PFDN2, PFDN4, PFDN5, PFDN6, PFKL, PFN1, PGAP2, PGAP3, PGAP4, PGLS, PGP, PHB1, PHETA1, PHF5A, PHKG2, PHLDA2, PHLDA3, PHLDB3, PHPT1, PI3, PIDD1, PIGF, PIGQ, PIGU, PIH1D1, PIM3, PIMREG, PIN1, PIN4, PITX1, PKMYT1, PKP3, PLAUR, PLCB3, PLCD3, PLEK2, PLEKHJ1, PLGRKT, PLK1, PLOD3, PLP2, PLPP2, PMF1, PMM2, PMPCA, PMVK, PNKP, PNP, PNPLA2, PNPO, POC1A, POLD1, POLD2, POLD4, POLDIP2, POLE2, POLE4, POLR1C, POLR1D, POLR1H, POLR2E, POLR2F, POLR2G, POLR2H, POLR2I, POLR2J, POLR2L, POLR3K, POLRMT, POMP, POP4, POP5, POP7, POR, PPA1, PPA2, PPAN, PPCDC, PPDPF, PPFIA3, PPIA, PPIAL4C, PPIAL4G, PPIB, PPIE, PPIF, PPIH, PPIL1, PPM1G, PPM1N, PPOX, PPP1CA, PPP1R13L, PPP1R14B, PPP1R15A, PPP1R16A, PPP1R35, PPP1R7, PPP2R1A, PPP2R3B, PPP4C, PQBP1, PRAC2, PRCC, PRDX1, PRDX2, PRDX5, PRDX6, PRELID1, PRKCSH, PRKCZ, PRKD2, PRKRIP1, PRMT1, PRMT7, PRPF19, PRPF31, PRPF6, PRR13, PRR14, PRR15, PRR19, PRR22, PRR5, PRR7, PRRG2, PRSS22, PRSS8, PRXL2A, PSENEN, PSMA2, PSMA5, PSMA6, PSMA7, PSMB1, PSMB10, PSMB3, PSMB4, PSMB5, PSMB6, PSMB7, PSMC1, PSMC3, PSMC4, PSMC5, PSMD13, PSMD14, PSMD3, PSMD4, PSMD7, PSMD8, PSMD9, PSME1, PSME2, PSMF1, PSMG1, PSMG3, PSMG4, PSORS1C1, PSORS1C2, PTBP1, PTDSS2, PTGER1, PTGES2, PTK6, PTMA, PTOV1, PTPMT1, PTRH1, PTRH2, PTRHD1, PTS, PTTG1, PUF60, PUS1, PUSL1, PWP1, PWWP2B, PXMP2, PYCARD, PYCR2, PYCR3, PYM1, QARS1, QPCTL, QSOX1, QTGAL, QTRT1, R3HDM4, RAB11B, RAB13, RAB1B, RAB20, RAB25, RAB40B, RAB4B, RAB5IF, RAB8A, RABAC1, RABEP2, RABGGTA, RABL6, RAC1, RACK1, RAD23A, RAD51, RAE1, RALY, RAN, RANBP1, RANBP3, RANGAP1, RASAL1, RASL10A, RASSF7, RAVER1, RBBP8NL, RBCK1, RBIS, RBM10, RBM17, RBM34, RBM42, RBM8A, RBMX2, RBX1, RCC1L, RCE1, RDH13, RECQL4, REEP4, REEP6, RELA, RELB, RER1, REX1BD, REXO1, REXO2, RFC2, RFNG, RFXANK, RHBDD2, RHBDD3, RHBDF1, RHBDL1, RHOC, RHOD, RHOG, RHOT2, RILP, RIN1, RING1, RITA1, RMI2, RNASEH2A, RNASEK, RNASET2, RNF113A, RNF114, RNF126, RNF181, RNF187, RNF208, RNF25, RNF39, RNF5, RNF7, RNH1, RNPEP, RNPEPL1, RNPS1, ROMO1, ROPN1, RP9, RPA3, RPF2, RPIA, RPL10, RPL10A, RPL11, RPL12, RPL13, RPL13A, RPL14, RPL15, RPL18, RPL18A, RPL19, RPL21, RPL22, RPL22L1, RPL23, RPL23A, RPL24, RPL26, RPL27, RPL27A, RPL28, RPL29, RPL30, RPL31, RPL32, RPL34, RPL35, RPL35A, RPL36, RPL36AL, RPL37, RPL37A, RPL38, RPL39, RPL4, RPL41, RPL5, RPL6, RPL7A, RPL8, RPL9, RPLP0, RPLP1, RPLP2, RPN1, RPP21, RPP25, RPP25L, RPP38, RPP40, RPS10, RPS11, RPS12, RPS13, RPS14, RPS15, RPS15A, RPS16, RPS17, RPS18, RPS19, RPS19BP1, RPS2, RPS20, RPS21, RPS23, RPS24, RPS25, RPS26, RPS27, RPS27A, RPS29, RPS3, RPS3A, RPS4X, RPS5, RPS6, RPS6KA4, RPS6KB2, RPS7, RPS8, RPS9, RPSA, RPSA2, RPUSD1, RPUSD3, RRAS, RRP1, RRP12, RRP36, RRP7A, RRP8, RRP9, RTF2, RTKN, RTL8A, RTN4R, RTRAF, RUVBL1, RUVBL2, RXFP4, S100A10, S100A11, S100A13, S100A14, S100A16, S100A2, S100A3, S100A5, S100A6, S100P, SAAL1, SAC3D1, SACK1E, SACK1H, SAE1, SAMD10, SAP18, SAPCD2, SARNP, SARS2, SART1, SAT1, SAXO5, SCAF1, SCAMP3, SCAMP4, SCAND1, SCNM1, SCO2, SCRN2, SCX, SDC1, SDC4, SDCBP2, SDF2, SDF2L1, SDHAF1, SDHB, SDHC, SDSL, SEC13, SEC61B, SEC61G, SELENOH, SELENOK, SELENOM, SELENOS, SELENOW, SEM1, SEMA3B, SERF2, SERGEF, SERINC2, SERP1, SERPINB1, SERPINB6, SERTAD1, SF3A2, SF3B2, SF3B4, SF3B5, SF3B6, SFN, SFR1, SFT2D1, SFXN2, SFXN4, SGTA, SH2D3A, SH3BGRL3, SH3GL1, SH3GLB2, SHARPIN, SHB, SHISA5, SHKBP1, SHMT2, SIGIRR, SIGMAR1, SIL1, SIRT3, SIRT6, SIRT7, SIVA1, SKA3, SLC10A3, SLC12A9, SLC17A9, SLC19A1, SLC1A5, SLC25A1, SLC25A10, SLC25A22, SLC25A26, SLC25A29, SLC25A3, SLC25A33, SLC25A39, SLC26A9, SLC27A5, SLC29A2, SLC2A4RG, SLC2A8, SLC33A2, SLC35B1, SLC35D2, SLC35H1, SLC39A3, SLC39A4, SLC3A2, SLC4A11, SLC4A5, SLC50A1, SLC52A2, SLC5A10, SLC61A1, SLC66A1, SLC67A1, SLC75A1, SLIRP, SLPI, SLX1B, SLX9, SMAGP, SMCO2, SMDT1, SMIM12, SMIM19, SMIM20, SMIM26, SMIM45, SMIM7, SMOX, SMPD2, SMUG1, SMYD3, SMYD5, SNAPC2, SNF8, SNORC, SNRNP35, SNRNP70, SNRPA, SNRPA1, SNRPB, SNRPC, SNRPD1, SNRPD2, SNRPD3, SNRPE, SNRPF, SNRPG, SNTN, SNU13, SNX21, SNX8, SOD1, SPAG7, SPATA12, SPATA2L, SPATA33, SPATC1L, SPCS1, SPHK2, SPINT1, SPINT2, SPIRE2, SPNS3, SPOUT1, SPPL2B, SPR, SPSB2, SPSB3, SQOR, SRA1, SRD5A3, SRI, SRM, SRPRB, SRRD, SRRT, SRSF3, SRSF9, SS18L2, SSBP4, SSNA1, SSR2, SSR4, SSU72, ST14, STAP2, STARD10, STK11, STK16, STK24, STN1, STOML1, STOML2, STOML3, STUB1, STX10, STX4, STX5, STXBP2, STYXL1, SUCLG1, SUGP1, SUGT1, SULT2B1, SUMO1, SUPT4H1, SURF1, SURF2, SURF6, SVBP, SWI5, SWSAP1, SYF2, SYMPK, SYNGR2, SYTL1, TACC3, TACO1, TACR2, TACSTD2, TADA3, TAF10, TAGLN2, TALDO1, TAPBP, TARBP2, TATDN1, TAX1BP3, TBC1D17, TBC1D7, TBCA, TBCB, TBCE, TBL3, TCF3, TEAD4, TECR, TEDC1, TEDC2, TELO2, TEN1, TEX264, TEX29, TFF1, TFF3, TFPT, TGIF2, THAP3, THAP4, THAP7, THOC6, THOC7, THOP1, TICAM1, TIMCC, TIMM10, TIMM10B, TIMM13, TIMM17A, TIMM17B, TIMM23, TIMM29, TIMM44, TIMM50, TIMM8B, TIMM9, TIMMDC1, TIMP1, TINAGL1, TJP3, TK1, TKFC, TKT, TLCD1, TLE5, TM4SF1, TM7SF2, TMA7, TMBIM1, TMC4, TMC6, TMED1, TMEM101, TMEM11, TMEM115, TMEM120A, TMEM126A, TMEM134, TMEM141, TMEM147, TMEM14B, TMEM14C, TMEM160, TMEM161A, TMEM171, TMEM177, TMEM179B, TMEM183A, TMEM184A, TMEM186, TMEM187, TMEM203, TMEM205, TMEM208, TMEM216, TMEM219, TMEM222, TMEM223, TMEM234, TMEM256, TMEM258, TMEM259, TMEM41A, TMEM42, TMEM53, TMEM54, TMEM63B, TMEM9, TMEM92, TMEM9B, TMPRSS3, TMPRSS4, TMPRSS5, TMSB10, TMUB1, TMX2, TNFRSF12A, TNFRSF6B, TNIP2, TNK1, TNNC2, TNNT2, TNS4, TOLLIP, TOM1, TOMM20, TOMM20L, TOMM22, TOMM34, TOMM40, TOMM5, TOMM6, TOP1MT, TP53RK, TPD52L2, TPGS1, TPM3, TPRA1, TPRG1L, TPRKB, TPRN, TPT1, TPX2, TRABD, TRADD, TRAF2, TRAF4, TRAP1, TRAPPC1, TRAPPC12, TRAPPC2L, TRAPPC3, TRAPPC5, TRAPPC6A, TREX1, TRIAP1, TRIB3, TRIM11, TRIM28, TRIM47, TRIM8, TRIP10, TRIR, TRMT1, TRMT10C, TRMT112, TRMT2A, TRMT44, TRMT61A, TROAP, TRPM4, TRPT1, TRUB2, TSACC, TSC22D4, TSEN15, TSEN34, TSEN54, TSG101, TSLIG1, TSLIG3C, TSPAN10, TSPO, TSR3, TSSC4, TST, TSTD1, TTC9B, TTLL12, TUBA1C, TUBA4A, TUBB2A, TUBB4A, TUBB4B, TUBG1, TUFM, TUFT1, TUSC2, TWF2, TXN, TXN2, TXNDC17, TXNDC9, TXNL4A, TXNRD2, U2AF1, UBA52, UBALD1, UBALD2, UBE2C, UBE2E3, UBE2F, UBE2I, UBE2J2, UBE2L3, UBE2M, UBE2S, UBE2T, UBE2V1, UBL4A, UBL5, UBL7, UBQLN4, UBXN1, UBXN6, UCHL3, UCK2, UCKL1, UCN, UFC1, UFD1, UFSP1, UMPS, UNC93B1, UPK3BL1, UPP1, UQCC2, UQCC3, UQCC5, UQCR10, UQCR11, UQCRB, UQCRC1, UQCRFS1, UQCRH, UQCRHL, UQCRQ, URM1, UROS, USE1, USF1, USF2, USP39, UTP14A, UTP6, UXT, VAC14, VAMP8, VARS1, VASP, VDAC2, VPS25, VPS28, VPS37B, VPS4A, VPS51, VPS72, VRK3, VSIG2, VTI1B, WBP1, WDR13, WDR18, WDR25, WDR4, WDR46, WDR62, WDR74, WDR77, WDR83, WDR83OS, WFDC2, WHR1, WIPI2, XAB2, XRCC6, YBEY, YDJC, YIF1A, YIF1B, YIPF1, YIPF2, YIPF3, YJU2, YJU2B, YTHDF1, ZBTB42, ZBTB45, ZDHHC12, ZDHHC16, ZDHHC24, ZDHHC4, ZFAND2A, ZFAND2B, ZFPL1, ZFPM1, ZFTRAF1, ZG16B, ZGPAT, ZIC2, ZMAT5, ZMYND19, ZNF205, ZNF263, ZNF296, ZNF358, ZNF394, ZNF408, ZNF414, ZNF428, ZNF444, ZNF446, ZNF511, ZNF524, ZNF57, ZNF575, ZNF576, ZNF579, ZNF580, ZNF581, ZNF593, ZNF598, ZNF628, ZNF653, ZNF688, ZNF706, ZNF766, ZNF768, ZNF771, ZNF784, ZNF787, ZNF837, ZNG1B, ZNHIT1, ZNHIT2, ZNHIT3, ZNRD2, ZP3, ZPR1
Column: Table_1.xlsx-PAAD-Gene
Caption: groups in these five types of cancers (the list of differential genes is in **Supplementary Table 1**)  Click here for additional data file

Genes (5): KRT15, KRT17, KRT18, KRT19, KRT6B
Column: fonc-12-848346.nxml--Unnamed_0
Caption: study, the keratin genes up-regulated in high-eIF6 patients had a decreased methylation level ( **Table 2**)  The list of lesser methylated keratin proteinsKRTAP19-117q21.212q13.13KRT16KRT8KRT7

Paper: PMC9189357
